Paper: PMC12680491
Gene lists read by software from the paper's tables and supplementary files (Rummagene). Names were converted to human gene symbols, whatever the organism studied; row order is not kept.

Column: SYB2-19-e70048.nxml-TABLE_1-Gene
Genes (9): BLM, FANCA, FANCB, FANCC, FANCD2, FANCI, GAPDH, HIF1A, RAD51
